Paper: PMC6797643
Source: Rummagene, which extracts columns of genes from supplementary tables. Genes are given as human symbols even where the study used another organism, and not in the table's order.

Column: 11523_2019_Article_674.nxml--A_Effects_of_enzalutamide_apalutamide_or_darolutamide_on_the_exposure_of_CYP_enzyme_or_transporter_substrates
Caption: inducers, and/or inhibitors of metabolizing enzymes and inhibitors or inducers of drug transporters [15, 1**6**]  Examples of potential drug–drug interactions between enzalutamide, apalutamide, or darolutamide and concomitant medicationsEnzyme/transporterCYP3A4CYP2C9CYP2C19UGTP-gpBCRPOATP1B1
Genes (6): ABCG2, CYP2C19, CYP2C9, CYP3A4, SLC35A2, SLCO1B1
